Paper: PMC4454561
Gene lists read by software from the paper's tables and supplementary files (Rummagene). Names were converted to human gene symbols, whatever the organism studied; row order is not kept.

Column: pone.0128629.s001.docx-0-ABHD5
Caption: for all known muscular dystrophies, congenital myopathies, distal myopathies, vacuolar myopathies, and myofibrillar myopathies (**S1 Table**)  The list of 142 nuclear genes associated with 197 types of muscular disorders.(DOCX)  Click here for additional data file
Genes (16): ACADVL, B3GALNT2, CACNA1A, ANO5, CAV3, ACADS, ACADL, AGL, CACNA1S, ACADM, BAG3, ALG13, CAPN3, BIN1, ACVR1, ACTA1

Column: pone.0128629.s001.docx-0-CFL2
Genes (16): COL6A3, DNM2, DAG1, DYSF, DPM2, CNTN1, DNAJB6, COL6A2, CPT1A, CRYAB, DPM3, CLCN1, CHKB, CPT2, DES, DPM1

Column: pone.0128629.s001.docx-0-ENO3
Genes (17): ETFDH, GMPPB, G6PC1, MSTN, GAA, GBE1, GYS1, GNE, POMGNT2, ETFB, ETFA, FHL1, FKRP, GYG1, FKTN, FLNC, HADH

Column: pone.0128629.s001.docx-0-HNRNPA1
Genes (17): KLHL9, CRPPA, LAMA2, HNRNPA2B1, KBTBD13, KCNH2, KCNJ18, KCNE3, ITGA7, KCNJ2, ELP1, KIF21A, KCNQ1, LAMP2, KLHL40, HNRNPDL, KCNA1

Column: pone.0128629.s001.docx-0-LARGE
Genes (17): TWNK, LDHA, MTM1, MYH3, MYH8, MYLK2, NEB, MYOT, MYH2, LDB3, LMNA, MYBPC3, PABPN1, MYH7, MEGF10, LPIN1, OPA1

Column: pone.0128629.s001.docx-0-PFKM
Genes (17): PNPLA2, POMGNT1, POLG, PGK1, PHOX2A, POMT2, PYGM, PGAM2, RBCK1, HACD1, PLEC, PHKA1, RRM2B, PGM1, POMT1, RYR1, PRKAG2

Column: pone.0128629.s001.docx-0-SCN4A
Genes (17): SGCA, SGCG, TIA1, SUCLA2, SLC22A5, SCN5A, SGCB, SGCE, SYNE2, TCAP, SPAST, SYNE1, SELENON, SGCD, SLC25A4, SLC37A4, POMK

Column: pone.0128629.s001.docx-0-TK2
Genes (15): VCP, RXYLT1, TRIM32, TTR, TNNI2, TPM2, TNPO3, TNNT3, TPM3, TUBB3, TNNT1, TRAPPC11, TMEM43, TOR1A, TTN
